Paper: PMC7953678
Gene lists read by software from the paper's tables and supplementary files (Rummagene). Names were converted to human gene symbols, whatever the organism studied; row order is not kept.

Column: 13000_2021_Article_1079.nxml--Unnamed_0
Caption: The statistical significance of each antibody for the differential diagnosis is summarized in Table **4**  Statistical significance of immunohistochemical results between primary mucinous ovarian tumors and metastatic tumorsSATB2CDX2CK7CK20B-cateninVillinMUC1MUC2MUC5ACMUC6POF1BCa19.9DPC4CEAPAX8ERPRCA125AMACRCK19
Genes (13): SMAD4, KRT19, MUC16, KRT7, CDX2, SATB2, PAX8, MUC1, MUC5AC, MUC2, MUC6, POF1B, AMACR
